Paper: PMC8305315
Gene lists read by software from the paper's tables and supplementary files (Rummagene). Names were converted to human gene symbols, whatever the organism studied; row order is not kept.

Column: genes-12-01031.nxml--Protein
Caption: starting at four years of age, significant gross motor impairment, and other related complications (**Table 1**)  Mutations identified in different genes involved in protein traslocation and associated with diseaseTOMMIA40TIM23TIM22SAM
Genes (11): HSPE1, DNAJC19, AIFM1, TIMM22, AGK, APOO, PAM16, MTX2, MIP, TIMM50, MICOS13
